Paper: PMC9206655
Gene lists read by software from the paper's tables and supplementary files (Rummagene). Names were converted to human gene symbols, whatever the organism studied; row order is not kept.

Column: 41389_2022_410_MOESM3_ESM.xlsx-Sheet1-Gene_ID
Caption: the AZD1390 screen, 85 were present in both of them (Fig. 5B, Supplementary Table **S2**)  Supplementary Table S2
Genes (84): MKKS STAB1 TYMS YWHAG CARMIL2 MINDY3 GTF2E1 GDF10 ZC3H7B SP110 RNASE7 ALKBH7 KHDRBS1 ZNF618 SUSD5 MYO1C STPG4 CCND3 SCN2B RBP4 TAOK1 HHEX ATXN7L1 FAM43A SRR AMY2A PYCR1 NAP1L5 SLC45A1 FBXL18 FAM167A OR7A17 SPOCK1 PANX1 C9orf43 STAM CYB5R3 SLC25A48 ENO2 FADD RGS9BP C1QL3 TAC1 PDCD10 RNF225 CNGA1 ABCG8 LSS ACTL6B MYH4 CLK3 EIF3C IL2RA OXTR NAXD NLGN2 TRIP6 NRP1 SLC43A1 TCEAL7 CBR1 ZBED3 HTT BID PMAIP1 KLHDC10 TMEM245 YWHAQ RPSA LCE1A H2AC8 SAR1B SPMIP8 IGF1 CHD7 CTXN1 LDB1 NRXN1 SULT1A3 MAFF TMEM129 UQCC3 KIAA1614 SACK1B
